Paper: PMC11449953
Gene lists read by software from the paper's tables and supplementary files (Rummagene). Names were converted to human gene symbols, whatever the organism studied; row order is not kept.

Column: 12031_2024_2263_MOESM1_ESM.docx-0-Gene
Genes (16): ANGPTL4 APOA1 APOA4 APOC2 APOM C5 C8B CLEC11A FKBP5 LGMN LTA MFGE8 PON1 SFRP1 TBCB TNFSF10
